Paper: PMC11451799
Source: Rummagene, which extracts columns of genes from supplementary tables. Genes are given as human symbols even where the study used another organism, and not in the table's order.

Column: IJO-72-1224.nxml-Table_1-PVR_Grade
Genes (5): CA3, CA6, CA2, CA4, CA8
